Paper: PMC9931744
Gene lists read by software from the paper's tables and supplementary files (Rummagene). Names were converted to human gene symbols, whatever the organism studied; row order is not kept.

Column: Table2.XLSX-Metabolic_genes-Unnamed_1
Caption: Click here for additional data file
Genes (1789): GLTP PPP2CB BCHE APOA5 ALDOA LTA4H RPLP2 CNDP2 PLBD1 SLC6A11 GNMT UGCG RPL27A TCN1 PSMC3 RAB14 ARNT2 HGSNAT PDK1 RPL23A SEPSECS CLPS PRKAR1A DHCR24 PDPR TBL1X NR1D1 TPI1 ACOX3 RPL19 CACNA1D FOLH1 DECR1 CHST7 AHR ETFB SREBF2 STARD7 ACAT2 ADCY6 SLC37A4 GNG13 MTTP ACOX2 MTMR1 NRF1 NUP58 RPS17 RPL13 APOA1 ADCY1 SDC1 LBR DPEP1 PARP10 INSIG1 CHST11 MED1 NAALAD2 GNG12 PPARD GGPS1 BST1 ENTPD1 PTGR1 ATP5F1C CYB5R3 ACADS GLA DMGDH OSBPL9 GPX2 TXNRD1 TXN ATIC TECR PAPSS2 G6PC3 SERINC5 ARSL UROC1 PSMD3 HAL CROT HPRT1 MBTPS2 RPL10 GAMT RPS14 IVD GLUL ACSL4 ST3GAL6 PIK3C2A MMADHC GNPAT PSMD6 BHMT2 ACAD8 COX19 ALDOC ARV1 CACNB2 GCK B3GNT3 DGAT2 PPAT SLC3A2 EPRS1 DDHD1 SYNJ2 ACSM3 SLC35D2 RPL26L1 GALC TMEM86B DCXR GDE1 RPL34 UQCRC2 CHRM3 ABCB4 SERINC3 AGRN NDUFA8 RPS27 NDUFAF4 FITM2 CTPS2 SLC25A13 PRSS3 CPNE6 CMPK1 CSNK2A2 HAS2 CHSY1 CYP4F11 LIPT2 HAS3 TM7SF2 ACSF3 KYAT1 DSE LALBA AMPD2 TREH PDK4 SGPP1 GART ADPGK LIPF OSBPL6 ACP6 GMPS APOC4 PSAP BDH1 PIK3R5 CBR1 DDI2 SECISBP2 UQCR11 XYLT2 SUCLG1 AMDHD1 HADHA PFKFB3 POMC RPL17 GCAT PPP2CA SLC25A17 ASNS CH25H LPIN3 COQ2 HK3 LPCAT4 ADA SARDH CACNA1A ACSBG2 PIP4K2A SLC35B3 SLC9A1 FASN SREBF1 GNA11 ENO3 CPNE7 ELOVL4 NT5C1A COX16 DGAT1 PGS1 MED13 MED30 MBTPS1 CYP39A1 PHGDH PSMD10 GBE1 RBP2 FPGS PIK3C2B AGPAT2 NT5C1B MOGAT3 NDUFS4 STARD10 MOCS1 PLEKHA4 HYAL2 NDUFB1 DMAC2L TYMP MCCC1 ACER3 MAN2B1 NDUFS3 OAZ1 GPC2 AOX1 MARCKS PDHX CPNE1 PIK3C3 RRM1 ELOVL7 GLUD1 PHYH MED25 MOCS3 MAN2C1 CYP21A2 GSR EEFSEC NCOA6 HPGDS NCOA3 PLAAT3 NDUFB5 NDUFS1 CYP17A1 FITM1 NUP214 MED7 CIDEA RDH11 AKR1C1 ATP5F1B PYCR1 CHD9 PDHB RRM2B CACNB3 FH MAN2B2 NAMPT LPCAT1 AWAT2 GALNS MTAP DUT GLS2 SCD PPARG DHFR NUP188 NUDT9 PLEKHA2 MTHFD1L PPP1R3C ESYT2 ABCC1 SLC7A5 ALB CYP11B1 ACACA ATP5PB GMPR2 NEU1 GYG2 FAU STK11 ADIPOR2 PECR LUM UCK2 HDAC3 FABP9 DLD KDSR SEC23A ABCD1 SLC25A6 PLEKHA5 UCP1 RPS23 CDS1 STAB2 NCEH1 FOLR2 ARSG NDUFAF2 FDFT1 OSBPL5 CRYM GNG11 GNPDA1 GLRX CSNK2B ENTPD6 CYP4A22 PEMT ACMSD GNG7 ABHD3 OMD AHCYL1 PGLS ABCC3 PIP5K1C OXCT1 MED14 NUDT7 ATP5PO CYP2R1 BGN EPHX2 AGPAT5 CHKB RPS19 RPL28 CYP2C19 ACSM6 ADCY4 CSPG4 RPL13A CYP4A11 CLTC OSBPL8 CPS1 PNPLA3 BCAT2 ATP5ME ORMDL2 CPTP PTGS1 SLC10A2 TIPE1 GDA ARSJ SLC2A3 SLC25A2 IDH1 RPL22L1 MED4 ITPA AKR1C4 THRSP NDUFAB1 AKR1C3 PI4KB ENPP2 ST3GAL4 TYRP1 SUOX MED18 B4GALT7 ODC1 PANK2 GPC5 MTMR14 CTRB2 SLC5A9 NCOA2 ABCC8 TALDO1 COX5B HACD4 MED12 AZIN1 CDS2 PGAM1 PITPNB FAR1 BTD RPS18 PYCR2 CGA ENPP3 CHST1 MGLL HSD17B10 IDH3A ETFDH PCYT2 RPL22 PLEKHA3 RPS29 SELENOI MED23 GNAI1 MMAB PIPOX ELOVL1 LPGAT1 PI4KA NUP43 RPL9 GPAT2 PTGES3 SDHC ANKRD1 ASS1 DBH MMUT HPSE2 RANBP2 B4GALT1 PLTP ACACB IYD PSMD1 HSD11B2 LHPP COX4I1 KYAT3 AIMP1 FYN PDP2 GLYCTK PIKFYVE SOAT2 HDC ME1 THTPA RPS15 LRPPRC BAAT ALDH1L2 RPL41 RPL10A INPPL1 PKLR DIO1 GPC3 RPL38 HEXB KCNC2 NUP133 APOC3 POM121C RPS2 HSD17B7 LPCAT2 DGUOK ADCY2 SCP2 QDPR HS3ST5 NUP62 UGP2 ADCY3 TK2 PHKA2 ENO1 EP300 PAPSS1 GPI PDP1 IDUA ARG1 PSMB9 NDUFC1 NAGLU ACSBG1 SLC5A6 HSD17B8 CHIT1 CYP2C9 LIPH NCOR2 PSMB10 BPGM SLC25A10 HSD17B11 SLC16A1 LPIN1 ALOX5 ST3GAL2 PCYT1B PSME3 CDK8 HAS1 PRKAR1B PPP1CB SEH1L NFYA SLC26A2 PPP1CA RAPGEF3 NUP107 SMPD1 GNPDA2 LGMN AGK PGAM2 CKMT1A NDUFB8 AAAS SLC10A1 GYS2 CD44 AMY2B PSMB7 BHMT ALOX15 PSMA5 B4GALT5 BDH2 GPC6 NDUFA5 NUP155 ATP5MC1 G0S2 MAT1A HSD17B13 TCN2 GPD1L DPEP2 ALAS1 PCSK6 GCG SLC5A3 OSBPL3 SLC16A8 AP2A1 COX8A ACADVL PLEKHA6 SURF1 NCAN ANGPTL3 ARSA PEX11A ARSF RPS24 RARS1 ALDH3B1 GLS PSMD8 SMPD2 SLC2A2 RPS9 SMPD3 OGN PRKACA ENTPD8 GPT2 HADHB HSD17B2 LRP10 ABCG1 CYP4F2 MCCC2 NPAS2 DIO3 TNFAIP8 PLAAT5 GRHPR TBXAS1 GCKR SEC24D ALDH3A2 NDUFB7 ACBD6 ETFA NDUFS7 DCK MED9 DSEL GALT SGSH PANK3 HSPG2 PLA2G2A IMPDH2 SHMT1 SPTLC2 MED8 COQ5 CTRC OCA2 PIP4K2B PRKD3 NDUFV3 SLC19A3 SLC5A4 PI4K2A GSTO1 CCN2 NDUFA9 OAT BCAT1 BMP1 TEAD1 ENPP6 RFK CYP11A1 PSMC4 MED24 NUDT19 CYB5A FTCD PPM1L CSNK2A1 RPL26 ATP5MC2 AMPD3 TPH2 TPTE2 TEAD3 PHOSPHO1 ALDH18A1 PFAS MED17 PLEKHA1 RPS3A MLX PSME1 TPO NEU2 CSPG5 LARS1 SPHK2 MTMR2 NUDT13 ABCG8 GNG4 GK SMOX FABP12 LSS VAPA ABHD5 RPL18A GATM GPCPD1 RPS6 SPTLC1 SORD PLCB3 PIK3C2G PGD CSGALNACT2 CRYL1 ENTPD4 SDHD RPS16 FDPS NEU4 GNAS PHKG1 PPARA SGMS1 TIAM2 RBP4 LRAT ACAA2 ITPR3 RPS11 PARP16 LIPT1 GCDH TBL1XR1 GAPDH GNA14 ADI1 ALDOB LRP8 MCAT SLC2A5 LDHC RPL37A ACAN NDUFAF3 PNP CHST3 PITPNM3 NPC1 GNAI2 CDO1 GAA VAPB COASY CARNS1 CACNA1E CYP1B1 NPC1L1 SNAP25 CYP4F22 CKM CD38 VLDLR PSMA2 SEC24B ESYT3 TECRL GYS1 CAD CHKA HK2 ACOXL UCP3 BCO1 GPX1 HAO1 GPC1 SYNJ1 APOA2 ACER2 CSAD MTHFD1 MED15 SLC19A1 CRLS1 HSD17B1 D2HGDH NDUFB11 ACOX1 PRKD2 BCKDK RPS28 DCTD CYP2J2 VKORC1 DCTPP1 SLC2A1 ACAA1 PLA2G4F IL4I1 HNMT HMMR TYR CPT1A ITPR1 NDUFC2 SLC26A1 COX6B1 CYP1A2 PPCDC SLC44A3 UCK1 NR1H2 A2M GSTZ1 XDH SLC25A4 PIK3R3 PIK3CB BMX G6PC2 CYP51A1 GNB4 ACER1 DTYMK AP2B1 SDHA NDUFS8 GCSH NR1H4 PGM2 SGPL1 SCLY SLC25A1 RPL35 PRKCA SRM LDHB GCLM RPS5 NR1H3 PNLIPRP3 COX18 NPC2 AP2S1 VKORC1L1 COQ9 NDUFA13 PHKB COQ10B SGPP2 RPL31 CHPF CHPT1 GPC4 ATP5MF PLEKHA8 PPCS PPT2 HS3ST3A1 ARSK ITPR2 NUDT16 GOT1 PMVK RPL4 FBP1 LRP12 TH HMGCL MED6 RPL32 PRELP HSD17B14 HSD3B1 GPD1 ESRRA CYP7B1 PCSK5 SDC4 FABP7 PSMD13 TYMS MVD ADIPOR1 RPS13 NDUFB4 RFT1 PSMD9 CHST9 RPL11 INPP5D ADCY7 SLC27A2 MED21 SP1 PIK3CG CYP27A1 HYAL3 NNT SRD5A3 CYP11B2 ACOT2 OGDH DUOX2 LYVE1 HADH AASS NDUFAF1 ELOVL6 ACSL1 HDLBP RPL14 CTSA NAXE FLAD1 TMEM126B KYNU ENPP7 HS6ST1 SLC44A5 PLA2G12A NT5E GLIPR1 CERT1 AADAT LIPI MTHFR GPD2 HSD17B4 HEXA ABCA1 EXT2 KMO SOAT1 FGF21 PRPS1 INMT NME4 INS SIN3B NMNAT1 MANBA NDUFA1 NEU3 ETNK1 DUOX1 ALDH1A1 ATP5PD SACM1L PPP2R1B CSNK1G2 GNB5 PTGS2 FMOD STAR PPARGC1B CYC1 SDC2 MOGAT2 ANGPTL4 AIMP2 CYCS PDHA1 AK5 AP2A2 SGMS2 PRKAB2 RPL21 COQ6 SAT1 PTPN13 LCT PSMB11 NFS1 NFYB TNFRSF21 NDUFB2 PTPMT1 SLC46A1 TTR HACD1 MAPDA PON2 LRP1 MED26 OSBPL7 ENTPD7 ORMDL1 PITPNM1 AK1 ARSI PSMC1 TK1 SEC24C TRIB3 PLA2G5 XYLB UBB CACNA2D2 NCOA1 ENPP1 LIPJ MMAA CKMT2 AWAT1 ABCG5 ALDH1L1 RPS4Y1 CDA DLAT RELN OAZ2 CTRB1 DBT FHL2 WWTR1 NUP85 ARSB AMACR ATP5MC3 MTR GLB1L FABP5 STARD3NL PCBD1 NUDT15 PTGES ACAD10 SUMF1 GNB3 NDUFA11 SLC5A10 GALK1 GLB1 MCEE ALPI NUP54 PLCB2 COX5A PRKACG CYP19A1 SCARB1 AUH ALOX15B CHST12 RPL29 FDX1 SLCO1A2 MTMR7 PLA2G2E LSR KHK NUP93 IDH3G CYP1A1 RORA NUDT1 RPS12 EPM2A CCNC SLC44A2 MID1IP1 ADCY5 RPIA CARM1 MLXIPL RPE CACNA1C NUP50 MED11 BMAL1 CYP8B1 PFKP TEAD4 NDUFV1 PSMA4 PYCR3 SLCO1B3 PFKFB1 SLC25A16 ALDH3B2 B4GALT2 CHDH HSD17B12 PIK3R1 NDUFA7 GLUD2 PFKFB4 PCSK9 PRKAR2A FFAR1 CS RPL5 RPL36 NDUFS2 B3GAT3 PTGR2 UPB1 GNGT2 PDXK CLTA PPP1CC HS3ST3B1 EHHADH PNPO AGT MBOAT2 PLIN1 DAO SH3KBP1 PPM1K PSMB6 GCLC PLA2G4C PSTK PSPH DLST HLCS DCN PNPLA8 B3GNT4 NDUFA2 MED31 PSMD11 COXFA4 PIP4K2C CYP4F3 BBOX1 MAPKAPK2 STARD6 RPS20 HSD17B3 AGXT GLDC UST CYP27B1 IDH3B P4HB OSBPL10 PSMA7 OCRL PSMB4 HS2ST1 AKAP5 GNA15 GPX4 INPP5E FURIN STARD4 PDK2 CHST2 PTDSS2 NUP42 UQCRC1 RPS25 UBIAD1 GLO1 PITPNM2 LDHA PSMA8 GM2A SERINC2 AGXT2 DHTKD1 TIPE2 PARP8 VAMP2 STX1A SLC2A4 MED10 PYGM FAAH CD36 PNPLA4 AGPAT3 PDSS2 AHRR GNG2 LCLAT1 ATP5PF PPP2R5D CHST5 CHST13 GPAT4 ACBD5 PSMC5 ACO2 PHKG2 DBI PLA2G2F APOB ALOX12B SLC27A5 PLA2G4D ARSH DARS1 CIDEC SLC35B2 PIP4P1 FADS2 CBR4 RPL7 CHST15 PDZD11 SLC6A7 RPS4X ACOT6 PYGL ACAD9 RPL18 HAGH SLC25A12 PLA2G6 SLC45A2 PSMD5 AKR1D1 SEC24A PLAAT1 INPP5J MGAM ARF1 ABHD4 COX7A2L PON1 RPS10 B3GNT7 PFKM RAN CEPT1 UPP2 MRI1 PLAAT2 MBOAT1 HIBADH B4GALT3 RPL37 PRKD1 PTGES2 BCKDHB SLC25A20 BCO2 TSHB PNPLA2 PIP5K1B ACSL5 APOM GNGT1 SLC16A3 THEM5 GRHL1 MLYCD ACSL6 GK2 ST3GAL1 ELOVL2 PLA2G3 SLC19A2 SLC23A2 PNLIPRP1 INPP5F PCYT1A PIK3CA LCAT KPNB1 IDO1 NUP153 TIPE3 NDUFB9 ETNK2 LPA ARL2BP PFKL PIP5K1A ALDH7A1 NFYC GPT MED29 PIK3R2 GLP1R KARS1 ASMT NDUFA10 NUDT18 OSBPL1A CYP2U1 RGL1 THEM4 MOCS2 PIK3R4 OSBP ENO2 MVK AKR1B10 PI4K2B STARD5 PLIN2 RPS21 OSBPL2 SLC25A32 ALOX5AP RPS27L PANK4 GPAM ALOX12 PNMT SERINC4 RPL35A CBS PAOX PLA2G10 GADL1 ACOT9 ARSD PSMB1 GUK1 ACAD11 MTHFD2L FABP6 SLC25A15 NDUFS5 MTRR COQ3 SLC23A1 APOA4 SRD5A1 UQCR10 NQO1 COX11 PSMA6 SCD5 HPD HMGCR ATP5MG RPL39 HS6ST2 MTMR4 SQLE ENTPD3 PNLIP B4GALT6 PSME4 MTMR6 ABCD4 SUCLA2 NCOR1 ACADL BCKDHA NMNAT3 SYT5 IDO2 LPCAT3 LTC4S NDST2 G6PD MDH1 MED19 PSME2 LRP2 INPP5K ADSS2 ACADM MTHFD2 GDPD1 PRKAA2 PCCA AGPAT1 LIPC PLB1 RPL12 COX6A1 GYG1 SLC2A14 ADRA2A PDSS1 AASDHPPT SLC5A8 OTC GNG3 SULT2A1 PGM1 CUBN AMT PCK1 ACADSB GALE ACOT4 PIK3CD SLC25A27 INSIG2 CHAT NDUFB10 G6PC1 ASL SI PLA2R1 FABP4 CHPF2 PLA2G2D SLC27A3 DDC SLC25A19 CALM1 TPK1 TGS1 STXBP1 PAH GNB2 STARD3 LMBRD1 NUBPL NUP210 MED20 KERA PLD3 NMRAL1 ENTPD2 PRKAG2 NDST1 PCCB SQOR TST RPL39L EBP RPS15A CDK19 TPR GPHN MED22 ESYT1 AMN LPIN2 ADSL HYAL1 HACD2 SLC6A12 MFSD2A LIAS ALDH9A1 SCAP PLD2 AKR1A1 HSD3B2 DEGS2 ACBD7 AKR1C2 ACOT8 RPL6 UQCRB DPEP3 ALDH6A1 B4GALNT1 CRAT LMF1 PSMD7 HMGCS2 UBA52 CYP46A1 RPL3L PLA2G4A PNPLA7 RPLP0 ACAT1 IARS1 SMPD4 PRSS1 PNPLA5 GSTO2 LIPN NDUFB3 THRAP3 GNS TPTE PARP14 SHMT2 FADS1 PLCB1 TMLHE GDPD5 AGPAT4 ENOPH1 EEF1E1 COX7C PTEN ASRGL1 APOC2 MDH2 DAB1 PIK3R6 PTDSS1 NT5M PNPLA6 RPL30 ETHE1 UQCRFS1 AANAT SLC25A21 GGT5 ACBD4 HACD3 PSAT1 NUP98 ECSIT HMGCS1 SPHK1 NUDT12 PPARGC1A DGAT2L6 AP2M1 NSDHL RPL3 APIP ACSF2 ACOT13 AK2 PCK2 PSMB2 SLC22A13 B4GALT4 NDUFA12 ST3GAL3 ARG2 CHSY3 EXT1 NMNAT2 ADHFE1 CYP7A1 MTHFS NUP205 HS3ST1 ACLY UGT8 AGPS PLA2G4E B3GNT2 CPT2 ENTPD5 LMF2 LDHAL6B ACHE ALDH4A1 UMPS PSMC6 MED28 ADRA2C CREBBP GGT1 LDLRAP1 RPS26 MED13L ABCB11 AGL RAP1A LDLR DERA HS6ST3 SIN3A SLC5A5 RPL23 AMPD1 ACOT7 DEGS1 FBP2 SDC3 QPRT SLC27A1 ASAH2 NDST3 PSMD14 ARNT SLC45A3 ORMDL3 FAAH2 AMY1A SDHB VCAN PSMB5 OLAH PLA1A PRKACB ACOT11 UQCRH CYP24A1 PISD FAM120B PRKAR2B NUP35 STS SLC5A2 YAP1 SCO2 NDUFV2 GCGR PHKA1 GDPD3 NME2 KCNS3 UBC HAO2 NHLRC1 DDX31 HS3ST2 CPT1B ATP5F1D ACOT12 HMGCLL1 FAR2 ADO MOGAT1 DECR2 PSMA1 CHST14 HACL1 MED27 CHST6 TPH1 MYLIP SUCLG2 NUP88 COX7B RPL24 HPGD PARP6 TAT NADK RPLP1 OAZ3 CSGALNACT1 RPL15 MBOAT7 ASPG PFKFB2 B3GALNT1 FABP3 GAPDHS LIPG DHCR7 ADK UCP2 ACSS3 RPS4Y2 DHFR2 NAPRT RPS8 MTMR3 TEAD2 L2HGDH RAE1 ADCY9 PARP9 RPS27A NUP160 CDIPT PLD1 RPSA TDO2 FAH DPYS APOC1 KCNG2 B3GAT2 GNG8 GOT2 HSD11B1 PLD6 DDO APOE IMPDH1 LDHAL6A PDK3 LIPA DHODH HSD3B7 CARNMT1 CLOCK UPP1 CEMIP CYP2C8 SLCO1B1 FIG4 SMS PTGIS ELOVL3 RPS7 SLC6A8 NT5C2 CAT TKT PPT1 CERK LHB SLC5A1 NDUFB6 PSMD12 NUDT5 NDUFA3 IQGAP1 RAB5A HS3ST4 ADIPOQ LIPM KCNJ11 ACOT1 PSMB8 PC AMY2A B3GAT1 POMP PSMF1 DPYD AKR1B15 GMPR INPP4B LIPE NADSYN1 ECHS1 PLIN3 KCNB1 IDS ARF3 DIO2 IDI1 NDUFA6 GLCE MTF1 SCO1 ATP5F1A PSMB3 XYLT1 RBP1 CEL AK7 PSMC2 PTGDS ADCY8 GPIHBP1 ASAH1 LIPK PON3 RPL36AL NT5C GNG10 NDUFS6 PLD4 SLC25A14 SLC25A11 PRPS1L1 GNAQ CPNE3 PSMA3 ACP5 GC PANK1 CYP4B1 PSMD2 APOF RAB4A RXRA HGD AKR1B1 MMACHC IDH2 AGMAT UQCRQ HS3ST6 COQ7 APRT SLC44A4 FABP2 NUP37 BCAN HPSE SERINC1 DCT RRM2 SAR1B SLC25A5 ZDHHC8 PRPS2 COQ10A ELOVL5 BSG CREB3L3 NDST4 B3GALT6 AHCY RPS3 SMARCD3 NNMT PSMD4 CES3 MOCOS PRODH RPL27 TACO1 LPL CETP CD320 SPTLC3 MED16 ATP5F1E FDXR GNB1 RUFY1 SUMF2 AFMID ABCC5 VAC14 ADSS1 GBA2 TRAP1 ASPA NAXD CHIA CTH POM121 AACS RPL10L HIBCH DDHD2 SLC44A1 GNG5 PAICS RPL7A PLA2G1B PARP4 ACSL3 CKB CAV1 GBA1 NAGS IDI2 MTM1 RPL36A PCTP COX6C PPP2R1A INPP4A PLAAT4 RAPGEF4 GUSB HK1 NME1 FABP1 PYGB RPL8

Column: Table4.XLSX-DEGs-Table_S4_The_108_prognosis-associated_DEGs
Caption: Click here for additional data file
Genes (108): EXOC5 C11orf97 SERPINB2 NR1H4 CLK2 WSCD2 TMPRSS13 PCDHA2 MUC15 MS4A2 SST CIB3 TRPC4 TM4SF4 PPP3R2 OBP2B CMC4 NLGN1 APLN TINAG GIMAP2 RIPPLY2 TTC6 UNC80 NFKBIL1 FSHR AGBL4 MIP MRPS31 IL17F MOBP FGD6 DPPA2 FOXD3 CNTN5 KCNK4 EDDM3A SEMA6D FAM43B OR51I1 PCDH1 TACR2 RPF1 LAMB1 DCX GALNTL6 KAZALD1 RANBP3L ZSCAN10 ASPG REG3A MYH13 NR4A1 F11 USO1 MORC1 LMOD1 MCTP1 HIF3A OPALIN RPTN CD300LF CPNE4 RNF133 OR10A3 PPM1N UNC93A ART1 AMBN WFDC8 MSMB NPAS4 PRR15 NRAP FSCB TRIM50 VWDE SACK1A KATNA1 SYCE1 ZIM3 OLFM3 EPB42 BTBD16 SOX3 RFX6 HRC KRT74 ALAS2 TEKT3 MRPS18C DDX4 SPATA31F1 TRABD2B KRT19 HAPLN4 SLC39A12 SARDH AMHR2 PADI1 CES4A HTR4 RNF148 RRH HTR2C HBM LYPD8 KRT36

Column: Table5.XLSX-signature-Table_S5_The_15_genes_comprised_in_the_risk_score_model
Caption: Click here for additional data file
Genes (15): HTR4 RPF1 MCTP1 TRABD2B CNTN5 KATNA1 CMC4 OR10A3 FGD6 IL17F CES4A FOXD3 TEKT3 GALNTL6 MRPS18C

Column: Table3.XLSX-DEGs_in_each_cluster-Table_S3_The_list_of_DEGs_in_Cluster_A_B_and_C
Caption: Click here for additional data file
Genes (44): KIRREL3 HRC BMP3 IGLON5 PTPRH IGFBP2 LRFN2 C11orf86 PRSS27 ATP6V0A4 SLC6A7 CRYGB CLCA2 CYP11B2 ACR SERPINB5 SSTR4 SLITRK5 CLCA4 SPMIP9 PTCH2 GABRB2 ZNF385B ZNF491 KLK5 DCD NPW OPN4 MYOG ZNF646 TULP2 F2 TMEM151A OPALIN LTB4R2 OR51B4 OVOL1 BTBD16 HOXD11 USH2A KRT6A ANKRD60 TRAT1 KRT32

Column: Table3.XLSX-DEGs_in_each_cluster-Unnamed_5
Caption: Click here for additional data file
Genes (22): BARHL1 TMEM26 XKR4 NPY1R PRR18 OR10J1 TAS2R8 LBX1 XK HS3ST4 SYT14 CST8 SPMIP2 IL12B ASPG ACOT12 LIF KRT32 GPR31 CD40LG ADCY6 NOG

Column: Table3.XLSX-DEGs_in_each_cluster-Unnamed_10
Caption: Click here for additional data file
Genes (1842): TMCO6 COL19A1 PROP1 LTK ADAM30 ACMSD MAGEA1 CST8 MAGEA8 IL20 AHRR FBP2 RIPPLY3 MCTP1 C6orf141 OBSCN PRIM2 ROPN1B GIMAP2 RAB38 LCE3D CIB4 FTHL17 MYOD1 FAM186A CREB5 MAP7 DEFB119 FAM43B CYP3A43 AGXT PRR15 ITIH6 SALL1 FERD3L EMILIN1 GRIK2 MAGEL2 PIWIL2 KLHDC8A TMPRSS4 ZNF844 KCNN1 ZCWPW2 TECRL OR51B2 ADH6 ATXN3L MIS18A SCT PHACTR3 TSHB SPMAP1 SPP2 UBL4B NOP10 AVPR1B KRT19 AHSG NUDCD2 LRRC17 C7orf33 AKNAD1 GJA5 GABRR1 C1orf105 LRTM3 FGF16 PPP1R3A BLID ACOT12 SHROOM2 SFTPD RGSL1 NDUFA8 TFAP2B KRTAP3-3 MBD3L2 KERA DLEU7 SLC6A5 KCNJ3 SCNN1B KLHL34 NOVA1 FAM163A TRIM3 LRRC63 CST1 SULT2A1 OTP SERPINI2 ATP2B3 NCAPH RBM46 MORC1 DISP2 VILL DMBX1 CELF3 MUC13 SLC6A12 NOBOX HCRTR2 FFAR2 CRYGN FHIP1A P2RX6 PADI1 PANX3 STARD6 CRIP2 IFNA5 UCP1 USP26 FOXE1 EFHD1 CXCR1 TMPRSS13 REEP6 SCP2D1 GRPR HPCA FBXO27 FSHR SLC7A14 OTUD3 SIM1 LAMB1 SHOX NOX3 A4GNT CYP2A13 OOSP2 MAGEA11 SLC35G3 CPXCR1 SLC25A21 KAZALD1 RPS6KA4 NAT2 AKAP14 MPP4 C6 ABCB5 SALL3 MRPS18C THPO IL17A CNBD1 RPE65 IL2 SLC22A2 NLRP6 ASB4 VAT1L NDST4 RAET1E KHDC1L RLBP1 IGFL2 C5orf34 ACTA1 CNOT10 FDX1 OPTC MRPL48 RGS6 SARDH TRIM50 ABCA4 GALP KCNK7 SERPINA6 OR5V1 TMEM213 PLA2G2F BMP3 RXFP2 ADAMTS18 ST8SIA2 MORN2 KRT71 DMGDH KRT37 C20orf173 POR FOXR1 IL5 TAS2R40 CABP5 INTS7 NPAS4 ACSM2A CRYGA COLEC10 SCG3 ENTPD3 TMPRSS15 C2orf80 GPR3 RAD21L1 FSTL4 CACNA1B SLC2A2 FUT2 BPIFC SYT2 SI R3HDML GKN2 VWC2 OR5K1 STPG2 ISM1 CARD10 FRAS1 HNF1B CPB1 ZSWIM2 MGAT4C PYGM PLCZ1 HKDC1 ENPP6 DUSP26 SLC6A15 VIP OTX1 EPB42 GUCA1C CTXN1 IL1RAPL1 LIPA MAGEB18 C11orf42 NRAP CMC4 PMEL PFKFB1 PPP3R2 TRIM15 DEFB123 SVOPL OSGIN1 PCDHA10 BNIPL RPF1 PPP4R4 SIRT4 HES7 OR51E2 ZFP69B OPN4 RNF128 KLK5 XDH C10orf62 AFP UTS2B A1CF SMCP TPRKB PSG9 SLC52A1 ZP2 HTR3B TNP2 GPR31 SLC27A6 AZIN2 C11orf97 PITX3 LYPD3 EBF2 DLL4 ZPLD1 NGF EFHC2 SHBG SOX21 LRRC36 RASSF10 CSN1S1 DLX3 OLIG1 MPPED2 GABRB3 MOS SHISA4 EDEM1 GRM5 TMCO5A BHLHE23 NDST3 CIB3 OBP2B PGC RSRC1 UBE2QL1 OR4D2 FGD6 ZNF713 HORMAD1 SLC1A6 OBP2A CCDC83 OR2M4 SLC17A3 AGTR2 IL3 DEFA5 ZFP42 CD300LF SMOC1 DSC3 DPP10 NHLH2 HDC NLRP10 KRT2 OIT3 VWDE LMOD2 SLC7A10 SPRR3 CCKBR HPGDS RAG2 SLC6A11 RNF182 SH3GL2 ADAM7 PDX1 KRTAP9-4 CBLC HTR4 SEMA4G PRSS35 PIP5KL1 NEUROD1 FAAH NRSN2 SYDE2 TBX22 KRT27 SLC6A1 ABCG8 PDYN GYPE EBLN2 ERICH6 METRN SHC3 OLAH KRTAP11-1 SLC6A3 SCN1A SLC26A8 PGLYRP2 SLCO1A2 ZNF212 HAPLN2 SNTA1 TBL1Y MS4A5 CLEC12B SPAG6 CDY1 BTG4 BORA ZNF287 ADAMTSL2 IQCF2 MCHR2 GGT5 GH1 MOBP UNKL OTC SAAL1 CHRD CALN1 C1orf94 KLK14 MYF5 CPNE4 CATSPERD FOXA3 GHRHR LY6E KPLCE CDH24 GALR1 CIMIP1 MYL7 RGS9BP RLN3 GPR61 ZNF613 PRG2 CITED1 PCDH19 DENND4A BEND2 LPA MRPL32 KRTAP4-8 DNAH11 RBFOX1 SGIP1 EPX FXYD3 OR8B8 BTBD16 AIPL1 YY1AP1 APOBEC2 CHRDL2 MIPOL1 REG1B PSG2 PAX4 DEGS2 RSPO2 PRLR SPATA4 WNT10B FMN2 KCNIP1 NTRK1 TRABD2B SLC22A8 IL36A AKR1D1 OR2S2 SORCS1 FOXL1 TCF24 DKK1 CRP RPTN KRT33B TULP2 APBB1 CMC2 ART1 SLC52A3 NPW LIPF SLC13A1 C8orf48 SLITRK5 SKIDA1 SLC6A19 LPIN3 PNLIPRP1 PURG CRX SCGB1D1 SLC6A18 MIA2 IFNA14 SACK1E OMP C1orf159 COL2A1 PASD1 TTC6 TAS2R9 KCTD16 PLIN4 DOC2A LANCL3 TMC1 KRTAP8-1 SPMIP8 IFNB1 PRSS8 NXPH3 ACE SCGB3A2 EPHA6 MAP1LC3B2 CYP8B1 PSMG1 FSIP1 HBM NR2E1 CA11 SLC25A31 MAB21L3 ARSI RFNG PXT1 OSR1 CETN2 CPVL NOS2 ASIP UNC45B SNAI3 CCDC24 SRD5A2 SCGB1A1 AWAT1 ZNF556 MISP EREG SLC7A3 CDH20 GH2 GLRB F11 PABPC5 KIF2B ADAM18 PRSS36 ZNF488 CSN3 OVOL3 ADCY6 MARVELD3 GPR158 CYLC1 ARHGAP36 NANOS2 LIF OXA1L DSC1 LRRC7 PRMT3 DSG3 MYL5 FAM47E TPX2 ASPG ANKRD30A UGT3A1 CSHL1 PLEKHH3 EPCIP MYH1 GPR35 GREM2 CFAP107 CAMKV BEST2 LBX1 PGR GRIK3 STAC MRPL13 BMX GNAT3 PSG6 FER1L5 SLC13A5 KRTAP4-11 CPN1 HAPLN4 SPMIP9 TRIM42 SERPINB12 MRGPRX3 ATP1B2 RAB3B PRKAA2 CCDC54 TMC2 SYCE1 SSRP1 PPP1R1B PDILT OTX2 SLCO1B1 TAF12 SLC17A8 CLCN1 ZNF804B GJB6 GPR137 GABRB1 CPA1 UNC79 MAGEA12 PROZ PITX1 PI16 GALNTL6 C12orf56 PTCH2 OR5P3 SOHLH2 PHOX2B MAGEC2 RGS7 GPR15LG GPR32 UNC13D KRT84 ASCL5 CCDC169 SPANXB1 MUC15 LMOD1 OR8B2 CDKN3 HAL LRRC3B TINAG TRPC5OS ACR TMEM229B C16orf78 NR1H2 TRPC4 HES2 SCGB2B2 LCTL USO1 TMEM61 NPPA DESI1 IHH CDRT15L2 OR2J2 TRPM8 SEMA3F GRHL3 ACTL8 SACK1B PRIM1 NF1 PROK1 ARNT2 RHAG AIFM3 SLC39A12 KCND2 ACTL6B KRT40 KRTAP5-8 FAM181A ELANE SERPINB2 CCL16 ELOVL2 HMGCLL1 ESYT3 PNPLA1 RBM34 NWD2 EXOC3L4 PPP1R14A HOXD1 SLCO1B3 MAP3K19 PAQR9 LHCGR TGM5 ALAS2 CTNNA3 CYLC2 CCL7 GYS2 MRGPRX2 PGAP2 SLC22A12 ABCB7 MIP ANO5 IL23R FMR1NB ACE2 GDAP1L1 MUC5AC PCDHB3 GOLGA6A CBLN1 SCGB2A1 GPR37 NPPC MAGEB3 RHBDL3 ZSCAN1 ZSCAN4 NKX2-5 LRRN4 IL12A CYP4B1 GADL1 KIAA1210 PCDH8 SPINK7 DLX2 CAGE1 ARHGEF38 APLN ELAVL3 SLC18A3 ALLC RAB9A IFNA4 TAS2R41 NPVF MRPS31 METTL21C SEL1L2 UNC5D SPATA6L KRT38 MSH4 QRFPR AMBN GKN1 ZCCHC12 HSF4 ABCF3 RETNLB ATOH1 GPC4 LHX3 FOXJ1 BMP8A PCNA KCNJ11 FAM47B ADH1A CBLN4 GCK HDAC1 TYR TMEM141 MMP27 LTB4R2 CDH7 DNAH12 OR12D2 TPPP2 TEX12 CHRNA6 VWA7 FGF1 KISS1 TNNC2 SOX14 DYDC1 S100A5 CRCT1 MKX ELOVL3 ESRRB GAL3ST3 SLC9A6 IQSEC3 SLC29A4 GABRR3 IQCF6 OR51I1 MTTP RBMXL2 ARPP21 DRC1 CACNA1F ROPN1L SLC38A5 NKIRAS1 KCNK16 UNC80 ASPDH HOXD12 ZNF469 BARHL1 REG3G MLNR HFM1 GPX5 OLFM3 SSTR4 CTF1 CFAP68 ADAD1 KLK10 ZBBX MAPK4 TAF7L MSMB FIGLA ATP1A4 AQP4 BRS3 TMPRSS2 OR2A4 GALNT8 FKBP10 MYLK4 CTDP1 IFNA10 AGBL4 SMARCAD1 DHRS2 NKAIN2 SLC26A3 GPR26 CD1B GGTLC2 TRPM5 OTOR MOCS3 PVALB EQTN CCNA1 TTC36 VSTM2A HGD FNDC8 DPPA5 PCSK2 TAAR1 BAALC PRG3 MAGEE2 S1PR5 RIMS1 ENTHD1 CRYGB AMELY UBE2U MAS1 CARTPT YBX2 LRTM2 CDH6 CPA4 CDH19 LHX8 YIF1A RNF133 NETO1 SPX ZNF99 BSND APOF RPH3A TSLP KRTAP19-1 HMGA2 SLC7A13 ROM1 BTNL2 CARD18 GAD1 ENAM DEFB126 MYH13 TMEM232 ASB17 CNTN4 SEMA6C RNF112 KLF14 IGSF21 KRTAP17-1 IGFBP2 ACTRT3 TAS2R16 TPTE SULT4A1 LHFPL1 ZBTB7C MYOZ1 FOXI1 C14orf119 AMHR2 FOXA1 KRT83 ACTL7A ARHGAP33 IL9 VGLL1 ADRB1 NECAB1 LEFTY1 NKAIN1 OR12D3 SPTSSB BMP5 SOX3 HYKK GJB5 CWH43 OR51B6 KCNA10 TPPP3 EXOC5 TMCO2 SLC22A25 DCX CCDC159 PRAME NUTM2B GTPBP10 XKR4 SHISA2 ARHGEF19 CYP11B2 IL17F ENTPD2 RAB3C SLITRK1 GLOD5 TRIM17 MYOZ2 KRTAP3-1 LDHD ROPN1 CDSN BRDT ZNF57 TAS2R1 CMTM2 CLK2 IMPG2 MATK CLDN10 WFDC5 OVOL1 RTN4RL2 CNGB3 PCBP1 PWWP2B CABP1 DIRAS1 OR11A1 ADARB2 TAC1 LXN TSPAN32 GRIA2 INSL5 MASP2 WNT7B CSRP3 PF4V1 GYPA SCN3B KCNA7 TRIM40 BAAT CSDC2 TNMD CHMP4C SPRY3 OPRD1 FGF19 GMNC WDR64 LCE2B KCNA1 TPD52L3 IP6K1 ALOX12B SCTR KLK15 NEFM IGFBPL1 COL23A1 IL36B GEMIN5 CRB1 TMEM151A KRT32 UAP1 THAP10 HDGFL1 HTR2C SLC22A13 NLGN1 CRYBA2 EDA2R CLEC4C ABHD16B PNLDC1 B4GALNT2 CRB2 TAS2R7 SLC5A7 ALAS1 CATSPERB MGARP OLIG3 SPZ1 APCDD1L GABRA2 GLP2R C11orf87 ANKRD34C CHRNB3 ZIC5 TRPM3 GAB4 PCDHGC4 RNF151 PCDHB1 OR5H1 LIM2 KRTAP9-3 OR14J1 FHL5 NFKBIL1 PLXNB3 F2 CRYAA ACYP1 GPHA2 CHRM1 FAM81B ADCY8 RFXANK DEFA4 GAPDHS OR1D5 MLC1 RSPO4 PDPK1 HIF3A PTPRZ1 AKR1C4 PCDHB11 POU2F3 CHM CTNNA2 MUC7 KCNJ6 LRRC3 UCMA NR4A1 EPS8L3 CCKAR RDH12 CYB5R1 RXFP1 CHSY3 RPGRIP1 CLCA2 SCN10A AANAT PIWIL1 ACY1 PNPLA5 GABRA3 GARIN5B DIRAS3 PDE6H KCNIP3 PDE11A LAMA1 TRPM1 PCDHB12 LDHAL6A TM4SF4 RHBDL1 PCSK1 PRDX4 CHST9 CRHR1 CACNG3 PRTN3 TMC7 CD177 SPOCK3 ACVR1C PNLIPRP3 ZFP2 GPRC6A CDK15 TAS1R2 KHDC3L GLI2 PCDHA2 C9 GRIA4 BHMT BEAN1 ATP1A2 NRSN1 CSMD3 COX7B2 FBXO39 RIMBP2 SLC38A3 WDR49 KCNG3 UNC93B1 NRXN3 NBPF4 ROS1 MBD3L1 CLIC3 EMILIN3 TRIM10 NKX2-3 CHST13 SCEL EGF SLC4A10 PRX ASIC1 IGFBP1 HCRTR1 PLAC1 SHISA7 OR1F1 KIRREL3 SLC46A2 MYT1L RASSF9 DSG1 SERPINB4 GABRG3 PCDHB5 GPC5 LRRTM4 LMO3 SYT7 GRIN3B PDE3A ANKRD18A COL4A6 CNGA3 FSHB KRT16 GPR143 RNASE7 AQP5 PSKH1 PSD2 GJA8 MOGAT1 FGF5 PRLHR KLHL32 MYO18B ALDH3B2 TAAR9 OR51M1 C19orf81 GALNTL5 C6orf15 TPGS1 IL31RA LRRN1 OR2F2 REG4 SV2C CHST6 MDGA2 FOXD3 SP7 SOSTDC1 NOS1 OR2B3 HHIPL2 SEMA3D KRTAP1-5 MUSK NMBR FOXC2 ANGPT4 C8orf34 IL13RA2 MTERF3 PRR30 WFDC10A PLD5 CCIN SLC6A7 REG3A ADAMTS7 SLC25A43 OR1Q1 PTK7 PCDH10 PDE6A CABS1 SCUBE1 KIAA0319 CHAC2 DYDC2 UPK2 MYF6 C9orf152 SPMAP2 RIPK4 LPCAT1 KDF1 NMRK2 CCDC177 IL17B LBP MC4R OR10H2 P2RX3 PAX1 MYOC RXRG TMEM98 TPH2 SGCG SYNDIG1L CYP17A1 RNF148 SIGLEC9 SYT14 KLK1 TRDN TTLL7 AJAP1 PRSS27 ACTL9 LSMEM2 RIT2 GPR12 ANKRD36C ZNF491 SCN4B SCAND3 TYRO3 PKP1 KCNK4 RNF215 OR2C3 TEKT3 SLC13A4 SP6 SERPINB5 PIERCE1 IQCF5 SPRR2G KCNC1 COL24A1 GFRA4 POLA1 WNT11 ETNPPL NODAL UGT2B4 ALX1 GALR3 FNDC4 FLG SLC9C2 PSG1 SST DEFB114 SHCBP1L RAD51AP1 CNTD1 ERVMER34-1 KIR3DL1 EYA4 TENM2 LDHC POPDC2 CFHR5 ACER1 BMP4 RPS6KL1 SULT2B1 IFNW1 DIO1 HHLA1 PITX2 DHDH HOXD4 WNT8A TEX15 GRB14 COL9A1 TMEM70 ESRRG SYT5 CCNB1 BNC1 DDX53 FZD9 CLN3 CCDC158 CIMAP1D HSF2BP PRSS50 OCM2 HOXD11 SEMG1 CAP2 TYRP1 NR0B2 TRIM63 IRX5 ABCA13 CRISP2 RAB36 AKR1E2 OR52A1 ZNF106 GSX2 SLC17A1 KIF24 GPRIN1 RP1L1 CPO EFCC1 OR6A2 TNNI2 NTSR1 WTIP CNNM1 MPL OR5I1 PAPOLB SYP MASP1 TECTB DRD1 TACR3 NECAB2 VNN1 IL17C SNTG1 KRT79 LHFPL3 NYX SPATA31F1 DSG4 TACR2 MCF2L2 TRIM58 CCNB3 DEFB121 PPM1N BRINP3 IYD SMIM19 ZIM3 AGXT2 GJC2 NLRP12 SPATA31E1 CACNG4 SLC35F1 S1PR4 CRNN HRH3 CLDN8 GRIN1 OR7C2 UNC93A B3GNT3 ATP6V0A4 SPO11 SYTL5 FGF21 INSC HAO1 SMIM2 CCL25 TM4SF5 C1orf87 NPHS2 VENTX OR1E1 SPACA4 KRTAP4-4 ZNF646 APOH CNEP1R1 GPR15 DUOX2 RIPPLY2 SERPINB7 SLC13A2 DAO CCDC70 GCM1 NCAPD3 DCDC2B GPN3 RRH ELF5 GAD2 SSTR1 PLA2G3 ANKRD7 MMP8 PLEKHG5 BTC SYN3 KRTAP9-9 ABHD1 WDR24 AKAP3 SPMIP2 TRIM51 KRT36 PCSK1N SAC3D1 ABCC12 SEMA6D RXFP3 HGFAC MSTN SPINK4 KCNB1 MYOG AADACL2 TPSD1 IFNE GATA5 CES5A CRISP3 ETNK2 LGALS12 KCNC2 MARK2 NDC80 FBN2 DLGAP5 LCN15 SPATA17 GRID2 FOXB1 FREM2 TMEFF2 POLE2 TFF2 ANKRD45 PCDH11X CDH16 CDH26 GGT6 PTH OPRK1 TAS2R8 CSRNP3 TRPM4 EDARADD OPALIN SPTA1 SLC2A4 HTN3 CNTN5 KRTAP4-2 ECT2 CDC14C LRRD1 GGT7 PRKCG GDF10 FSTL3 XK USH2A ZP4 LHX1 IL36G RPS6KA5 KRTAP5-2 TDRD5 LACRT LYPD8 FUT9 MYL11 CLPS LRRC73 CYP2C9 CNGA1 ANKRD60 HBZ ADAMTS15 DLX6 OR10A3 SLC7A4 C1orf116 SHISA6 ATOX1 NXF3 CLRN1 PLP1 ARR3 SERPINB10 TMEM130 ALKBH4 IL34 ATP13A5 OR2F1 RANBP3L GJD4 SRY ASIC4 ZNF671 OR3A3 WDR72 RGR CNPY1 CENPE PDZD4 SLC6A14 NCAM2 ESX1 PHYHD1 SDR9C7 IFNA2 ZAN SFRP5 TTC29 PDIA2 OPN1SW LRRC71 GDF9 BDNF TBC1D28 STARD4 IMPG1 GLI1 OR2J3 USP29 KLK12 GNB3 DEFB129 RFX6 DUOXA2 KCNA2 KRTAP4-3 NPC1L1 RHOG SMR3B MAGEB4 FBN3 MRAP2 ICAM4 TFF1 DEFB132 XAGE2 OR3A1 PTPRH SLC6A20 OTUD7A FRMD1 SLC6A2 FSCB PCDHB4 MUC16 DNAJB8 WDR86 FAM151A TGM7 ANKRD53 TMEM253 TEX19 TSKS ZNF853 TMEM207 NSMF KCNN2 SSUH2 ZNF114 BCHE PCP2 OR2H1 SERTM1 SPATA18 LRFN2 M1AP PROKR2 CATSPER1 LGALS13 CFHR4 PDE6C GABRQ GLIPR1L1 SPACA7 WFDC8 ASS1 NHERF4 KATNA1 EPHA7 CYS1 GLRA3 UMOD DCD SLC10A4 CT55 KRTAP4-12 FOXN1 BMPER ANO7 KRTAP2-1 NT5C KRT74 SLC28A2 MLXIPL HOXA13 HOXD13 ITGA3 PBK CYP19A1 LRRN2 SMTNL2 VDAC1 ZNF572 MEGF10 APELA SCGB1D2 CES4A PSMB3 UPK1B VWA5B2 PLCH2 USP5 CDK5 F13B AKAP6 TMEM26 KCNK15 TEKT5 SRRM4 GDNF SLC30A10 TEKT1 SMOX SCIN SMLR1 HOXC5 PCDHB16 SNCB DLEC1 GABRG2 IFNA21 KLHL40 LMO1 SLC2A10 TBX18 GPR162 ASZ1 PPEF2 GRAP2 LUZP4 RNASE11 ERBB4 KRT76 MGAT5B TNNT1 RASL10B ABRA HRC SRCIN1 RIPPLY1 C5orf47 TGIF2LY WDR88 PLA2G4F CDH8 SLC27A4 MAP3K6 UNC13C ITGA11 COL17A1 TXNDC2 MAEL CLEC3A ACSS3 FOXF2 FAM90A1 HS3ST4 TSPO2 CCDC172 ZNF77 THOP1 CA5A KCNA4 PHGR1 DPPA2 GARIN6 ZNF578 WSCD2 TSPAN1 CADM2 IL18 ZBTB12 DSCAM NEUROG2 CHP2 CFC1 ZSCAN10 SLC44A4 PSG5 PRR23E FCAR FGA SACK1A EDN3 TBC1D21 PLD4 MALRD1 PATE1 WNT1 PADI3 AXDND1 MOGAT3 SPATA22 OR2C1 C11orf86 OR8D1 CRYBA1 ADRB3 GNGT1 PRRG2 C1QL1 PRR18 BTBD17 NPY5R DDX4 RTKN WFDC11 IGLON5 KRT4 DACH2 KIF18A PHYHIPL KHK ANXA3 SIAH3 GRM1 KCNG1 SNAPC2 NRG4 TKTL2 GFAP DCAF12L2 FAM171A2 ZFHX4 BEND7 C7orf57 PCDHB6 FABP1 ZNF560 XCR1 TNR WBP2NL BTNL3 KIAA0825 FOXE3 PCDH1 GABRA1 SCN4A ASCL3 UBQLNL EDDM3A FAM47C CRISP1 MASTL NHERF2 OR10J1 KRTAP4-7 ADRA1B MS4A2 CHRNA4 FGF10 KIF17 C4BPB CST9L CALCB PSKH2 ASB12 HHLA2 CAPZA3 CSMD1 FGF2 HORMAD2 ELMOD3 TACSTD2 GPR135 CMC1 DCAF12L1 DDO KCNG2 PLEKHA4 GC KCNAB3 PRPS1L1 GOLGA6L2 FAM229A NR1H4 CYP7A1 OR1A2 MIOX DNASE1L2 F9 NEUROD6 OR5P2 OXGR1 MAP7D2 TAAR2 APOA5 KCNE4 CHRM3 ACAN GUCY2C C1orf210 HTR1D SEZ6L CDA PAMR1 CPNE9 OPRM1 EXTL1 ZIC3 LIPJ DRD4 OR51I2 HMX1 PARD3B TAGLN3 SLC22A11 TFEC PARP10 LIPC PHLDB1 OR7E24 KCNS1 HS6ST3 CDKL5 DRD3 SYNPR ZNF157 CNTN2 OR51B4 PNPLA3 COL6A5 CCL26 OR10C1 KLKB1
